Gene lists read by software from the paper's tables and supplementary files (Rummagene). Names were converted to human gene symbols, whatever the organism studied; row order is not kept.

Genes (69): ABCC2, ADM, AKR1B10, ALDOC, ANGPTL4, ANTXR1, ARHGAP18, ASF1A, BAAT, BIRC3, CCL20, CDC6, CDCP1, CDH6, CHRNA5, CPLX2, CPS1, DHCR24, DKK1, DNAJB4, EHF, ENPP1, ESCO2, ETS1, F3, FAM111B, FGG, FLRT3, G6PD, GINS1, H2BC14, H2BC3, H3C12, HELLS, HGD, HILPDA, HK2, HPGD, IDH1, IL1R1, INSL4, IQGAP2, KCNJ16, KIF11, LPCAT3, MANSC1, MAT2A, MT1X, NDRG1, OR51E1, PBK, PDGFD, PDK4, PEG10, PITPNC1, PLIN2, RHOBTB1, SKA2, SLC2A3, SLC40A1, SLC7A11, SPP1, ST8SIA4, STC2, TM4SF20, TM4SF4, TNFAIP3, UGCG, VEGFA
Column: 12032_2025_3058_MOESM2_ESM.xlsx-Hypoxia_Vs_Normoxia-Gene_Symbol

Genes (23): ANGPTL4, AP1S3, DDC, DDIT3, DIO2, ESCO2, EXO1, FAM111B, GABRA5, KCTD11, MAD2L1, MCM10, MCM6, NIBAN1, OR51E2, PBK, PDK4, PEG10, PIGW, POLE2, RFC3, SHISA3, UBE2T
Column: 12032_2025_3058_MOESM3_ESM.xlsx-Hypoxia_Vs_Nor-Hyp-Gene_Symbol

Paper: PMC12479581
